Paper: PMC11100593
Source: Rummagene, which extracts columns of genes from supplementary tables. Genes are given as human symbols even where the study used another organism, and not in the table's order.

Column: media-1.docx-0-HGNC_gene_symbol
Genes (29): ANO5, CAPN3, COL6A1, COL6A2, COL6A3, DAG1, DNAJB6, DYSF, FKRP, FKTN, GMPPB, HNRNPDL, LAMA2, PLEC, POGLUT1, POMGNT1, POMGNT2, POMT1, POMT2, POPDC3, SGCA, SGCB, SGCD, SGCG, TCAP, TNPO3, TRAPPC11, TRIM32, TTN
